Paper: PMC12580304
Gene lists read by software from the paper's tables and supplementary files (Rummagene). Names were converted to human gene symbols, whatever the organism studied; row order is not kept.

Column: Table1.xlsx-Supplementary_Table_5-Table_S5_Statistics_for_differential_expression_analysis; Table1.xlsx-Supplementary_Table_6-Table_S6_Statistics_for_cox_regression_analysis
Genes (70): ACOX1, MYO1D, BAMBI, ATP2A1, POP1, RANBP1, KCNJ14, SPTBN2, GNB1L, GNL3, SNAI1, TRAP1, KIF2C, KNDC1, CDKN2A, AHNAK2, MYL9, AQP11, PTPRU, ASF1B, CRYAB, NCAPD3, RIMS3, CENPW, PGM5, KPNA2, RACGAP1, ANKZF1, CDCA2, SPTBN4, PRMT3, GRINA, ZNF692, RPS6KA5, DSN1, H1-5, TNNT2, SLMAP, TRIP6, RSPH14, DTL, EPHA6, KREMEN2, NRG1, SPOCD1, TIGD1, CDC25C, TTK, TIMP1, TPM2, PDLIM7, MEOX2, CHD5, CCDC136, HSPB7, DNAH10, ATP8B1, H2AC14, POU2AF1, TMOD1, TOP2A, DMPK, GNG12, EPHB2, PPIL1, GSTM2, TUB, CENPE, MSI2, MATR3

Column: Table1.xlsx-Supplementary_Table_5-Unnamed_1; Table1.xlsx-Supplementary_Table_6-Unnamed_1
Genes (69): ATP8B1, RPS6KA5, TUB, CENPE, PDLIM7, ZNF692, AHNAK2, CDC25C, ATP2A1, PGM5, KIF2C, POU2AF1, TIGD1, GRINA, RANBP1, ANKZF1, GNG12, PRMT3, DTL, HSPB7, MSI2, CHD5, NRG1, GNL3, BAMBI, POP1, TNNT2, DMPK, AQP11, EPHA6, TOP2A, KREMEN2, GSTM2, TRIP6, ACOX1, CCDC136, CDCA2, KPNA2, ASF1B, RIMS3, TPM2, SPTBN2, DNAH10, MYL9, RSPH14, CRYAB, PTPRU, CENPW, SNAI1, MYO1D, H1-5, TRAP1, DSN1, TMOD1, TTK, NCAPD3, SPTBN4, TIMP1, MEOX2, SLMAP, KNDC1, PPIL1, H2AC14, EPHB2, CDKN2A, SPOCD1, KCNJ14, RACGAP1, GNB1L
